Paper: PMC11784297
Source: Rummagene, which extracts columns of genes from supplementary tables. Genes are given as human symbols even where the study used another organism, and not in the table's order.

Column: jvi.01516-24.nxml-TABLE_1-Gene
Genes (7): IFIT1, IFIT2, IFITM1, IFITM2, IFITM3, ISG15, MX1
